Paper: PMC12577400
Gene lists read by software from the paper's tables and supplementary files (Rummagene). Names were converted to human gene symbols, whatever the organism studied; row order is not kept.

Column: 13046_2025_3549_MOESM1_ESM.pdf-7-Target
Genes (13): SREBF2, ACTB, PPIA, SREBF1, MSMO1, ACACA, HMGCR, INSIG1, FDPS, FASN, RUNX2, LPIN1, SC5D
